Gene lists read by software from the paper's tables and supplementary files (Rummagene). Names were converted to human gene symbols, whatever the organism studied; row order is not kept.

Genes (5): LDLR, HMGCS1, HMGCR, PCSK9, GAPDH
Column: 41401_2019_Article_274.nxml--Accession_no
Caption: from HepG2 cells or hamster liver tissues was extracted using TRIzol Reagent (catalog number: **1**)  Real-time QPCR primersLDLRPCSK9GAPDHHMGCRHMGCS1

Paper: PMC7471448
